Source: Rummagene, which extracts columns of genes from supplementary tables. Genes are given as human symbols even where the study used another organism, and not in the table's order.

Genes (1205): CCR4 AKT2 AHR GBA1 NOTCH3 BRDT CTSK CA1 PTP4A1 TPMT STK16 MAP3K12 MKNK2 AAK1 ROS1 NEU4 FKBP1A SRM MPG CELA1 MERTK PGA5 DPP4 LTA4H PGD ACP1 PDE3B PDE6D ACACA MAP2K2 CYP51A1 RNASEL TOP1 ERBB4 AVPR2 IL6ST PIK3CA SIRT2 PPP5C SLC46A1 TAAR5 CPN1 PBRM1 PLA2G5 STAT1 NPC1L1 ITPR1 GART LNPEP OPRK1 AVPR1A OPRD1 ILK PRKCB PPP1CA CNOT7 MMP16 TEK KLKB1 S1PR5 ACP3 ATP6AP1 GLA P2RY11 SQLE CCNB1 CA9 HNF4A GANC SLC33A1 PPARG PTPN11 NR3C2 S1PR2 PSMG3 FFAR4 PARP3 CA3 SCARB1 NUAK1 PIK3C2B TLR9 NR0B2 DAO FUT7 PLK1 FKBP4 PDE9A CTSE UPP1 CASP9 SSTR1 CDC25A RXRA MAOA MAP2K7 HAO1 CIT RORB F2 IGFBP4 CETP IRAK4 TNKS FABP5 SCD HDAC10 FYN SHBG TTR PRKCI RELA LGALS9 FOLH1 PDK1 PLG GRM6 TARS1 TGFBR1 ACACB SFRP1 TMIGD3 CSNK2A1 ALPL HRH4 CAMK2B LYN PSMB2 ABAT F9 KDM4A AKR1B10 SOAT1 MAP3K7 BACE1 SSTR3 SCN9A AOC3 BMX CTSA BIRC2 CHRM5 BCAT2 MGLL ECE1 RASGRP1 SLC5A7 EGFR KDM4B PARP2 CA4 FTO NOS2 TRPM6 HSP90AB1 F7 PAK1 KDM6B HEXB PDE7B ABHD6 SLC18A2 KDM4E NPY5R MMP14 ADAM17 NUDT1 CDK4 PIN1 CCNT1 MC1R SLC47A1 ATIC HPGD CA12 PDPK1 KDM4D MAP3K20 IRAK3 ICMT CYP1B1 NTSR2 MAP2K3 CDK9 SMPD2 SLCO1B1 LSS DCTPP1 BCHE NEK2 AKR1B1 RYR1 CLK3 ARG1 CCL2 PAK3 CYP1A1 NAALAD2 MMP3 VAV1 CXCR3 GCG IL2 SIGMAR1 MTNR1B RAPGEF4 FGF1 PLA2G1B SLC6A12 SLC7A5 TDO2 HDAC6 KAT2B REN PRKACA CYP1A2 GHRL AHCYL1 NQO1 LPAR6 GSTP1 KDM5C CYSLTR1 CPT1A ITGA3 POLG HTR1A EBP EHMT1 FLT1 ADRA1D DNTT GSTM1 XPNPEP2 AKR1C1 PTGER1 UBLCP1 FABP3 PTPN1 SGK1 CCND3 MC4R OAT HAO2 LGALS3 ADH1C KISS1R VCAM1 S1PR4 FEN1 INMT IGF2R HMGCR TYMP KLK5 ADRA1A ADAMTS4 PADI4 SLC6A3 SCN5A SPSB2 PGR MALT1 NOTUM BDKRB1 HTR1F PHF8 PPARD RARB CA14 PTGDR MAP3K8 POLB PON1 TACR3 DAGLB HTR6 KLK2 HMOX1 PLA2G2D SIRT3 MIF ALK RARA VEGFA CNR2 DBH PDE1A F11 PIM3 HTR3A GABRR1 ERCC5 GRM4 PYGM HCAR3 GAA EEF2K PKN1 BLK SMARCA2 NPR3 ELANE YARS1 JAK3 CES2 KDM3A GRM7 WEE1 GPR174 MAP3K5 BMPR1B NPY1R DLK1 AGTR2 BTK EIF4A1 LCK GRK3 PYGL FGF2 RXRG HRAS ROCK1 CXCR4 POLA1 GHRHR FPR2 GRIK5 ADH1B PKM CCNA2 CHRM1 UGT2B7 GBA2 TAS2R31 IGFBP1 STK3 MAP2K1 SELL GRB2 GLRA1 ABCC9 CTSB CACNA1C KCNA5 KCNA3 TK1 HTR1D INPP5A ADRA2C MAPK14 ITK APP ITGAV PTGDR2 ROCK2 FRK PCSK7 FABP2 PIK3CB LPAR1 SLC10A2 CASP4 LIMK2 CD81 CDK5 LGALS8 MMP1 DAPK1 PTPRS KDM5A TYMS PIK3C2G ITGAL P2RY10 PLEC CA2 HRH1 CLK2 KIF20A PRMT6 CHRNA4 LIG1 HPGDS CFB MET TRHR BRD3 KHK PTGES EIF2AK2 EDNRB CASP8 FAP EZR HSD17B7 IGFBP3 GAK HTR2C TNK2 MMP9 MMP15 PGC ABCC1 MC3R GRIN2B DDO BDKRB2 ABCB1 SLC10A1 PDE2A NTRK2 TNF NTSR1 HSP90B1 XPNPEP1 EPHA5 CEL BRD4 OPRM1 ADCY5 SRD5A1 CPA3 IKBKB CASP2 LPAR2 EPHB2 SETD7 HEXA IL1B SUV39H1 DPP7 HDAC3 GLS ALOX15B HLA-A ALDH5A1 CES1 LPAR3 CYP2D6 PLAU ADH1A PTAFR STK17A TMPRSS15 PNP SSTR5 MTAP FCER2 DYRK1A ATM CFTR CSF1R RNASEH1 PARP1 CA13 NEK6 CCR2 SIRT1 CTSC TRAP1 DAPK3 OGA CASR CRHR1 QDPR SLC19A1 ADORA3 FABP1 SRC JMJD1C CAMKK2 PIK3CD MAPKAPK5 TBXAS1 OTC FOLR2 PLAUR TH DRD2 POLD1 BRD2 TBK1 HLA-DRB3 PLA2G4A DGAT1 CA6 SLC15A1 CSNK1A1 DDOST GANAB GRM5 PRKCE PTGER4 RXRB HCRTR1 PIP5K1C TTL HSPA1A CALM1 RPS6KA3 SLC18A3 FURIN PLA2G4B GUSB NQO2 NAT1 CPT1B PTPRF IGFBP2 ADCY10 GRK1 PGF TRPA1 SLC47A2 FDFT1 GPR17 TBXA2R PTGIR RPS6KA1 GDA CXCR1 BHMT MAPK1 DNM2 HSD17B14 ADH7 PKN2 NAE1 CCR1 PAM TRPV1 TUBB1 PDE4C PTGER2 AOC1 AKT1 PDE8B CDC25B KYAT3 KDM4C SLC1A2 HDAC4 FBP1 TACR2 P2RY4 PADI2 LYPLA1 DYRK1B UGCG CYP26A1 MPEG1 XIAP PLAA MTOR SRD5A2 PYGB GZMB MMP13 CYP11B2 L3MBTL3 EIF4E ST6GAL1 ADRA2A KDM7A AKR1A1 ASNS BCL2 PLAT NPC1 TRPM8 ASF1A RASGRP3 HPRT1 ENPP2 BHMT2 YES1 GRK7 FASN PNMT KDM1A GSK3B DPYD DHFR AMPD3 THRB SLC7A11 APEX1 AMY2A CDC45 PTGES2 FFAR1 F2RL1 DRD4 PTP4A2 ALDH3A1 NMUR2 PLCG2 FGFR1 AKR1C2 JAK1 CTSS CXCL8 GLRA2 PAH CYP2C9 TYRO3 MDM2 ST3GAL3 CDK1 GPR119 GPR18 PTPN22 GRIK1 GABRA5 LYPLA2 HDAC5 LPAR4 NAMPT SLC28A2 CFD CA7 AMPD2 ITPR3 MMEL1 MT-CO2 ESR1 GNPAT PRKCG CCR3 DDR1 DUSP3 CD38 NR1I2 KDM5B SERPINA6 RPS6KB1 SLC6A13 PLA2G7 BBOX1 P2RY1 P2RY2 SLC1A1 GPR35 EPHX2 ACHE HTR1E SLC2A1 ABCB11 PRCP GCLC CTSD ERAP2 SNCA MMP12 SLC28A3 PPP1CC RPS6KA5 PLA2G10 FGR PIM2 GPR55 CTRC P2RX1 PTGER3 PPP2CA GLUL ADRB1 SLC9A1 SAE1 SLC1A3 TXK SLC16A3 QPCT EZH2 ATP2A1 GRM8 TNFRSF10A CCKBR LGALS4 IMPDH1 THRA CTBP2 MAP3K1 GABRA1 TAAR1 PDE3A HDAC9 ERN1 AR PDE4D CPA1 STK26 CHRM4 PFKFB3 EPAS1 RBP4 HLA-DRB1 PPM1A KCNJ1 CCNE1 CYP17A1 ICAM1 TERT XDH GNRHR GRIK2 SHH GSK3A ADH4 EHMT2 TDP2 HSPA8 IDH1 SLC29A1 ADRA2B GLI1 MAN1B1 LPAR5 PABPC1 P2RX3 BACE2 TYK2 NOS1 GSTK1 OXSR1 F10 HDAC11 GRK5 S1PR3 MAPT VHL NR3C1 CYP3A4 FABP4 PEPD PSMB5 AKR1C4 PRKX ACVRL1 MYLK AURKA UCHL1 GPER1 HIF1AN MAPK8 EGLN1 P2RX7 TKT TSPO SSTR4 STS USP1 ABCG2 AURKB DNMT3B TYR PPP2R5A ALOX15 MAPK3 EGLN3 AKR1C3 EPHX1 MMP8 BIRC3 ENPEP GSTA1 MMP2 HRH2 HDAC1 CSK DDAH1 LIMK1 F2R MC5R MCL1 GSTM2 CYP11B1 CPB2 ABL1 TLR7 ADA HSD17B2 TUBB3 HPSE PDE1B GPR34 STAT3 SLC6A1 DNM1 PDE10A GRK6 DPP8 OPRL1 CDK2 DRD1 NOX4 DTYMK CDK8 PITRM1 PSMB1 PADI1 PTPN2 MELK FDPS RIPK2 ALDH2 FUCA2 NR1H3 LDHB DAGLA ESRRG GRM1 CBR1 SLC13A5 CYP19A1 CDC42 METAP1 HTT CYP2C19 ACLY GLI2 PIM1 HRH3 CALCRL SLC6A4 VDR CNR1 CPT2 MB NMT1 ADAM8 PADI3 NR4A1 LGALS7 CHRNA7 SCN4A PDE7A PLA2G2A PRSS1 MAP3K14 ADAMTS5 SCNN1A LDHA DYRK2 BMP1 PDE4B CDK19 PRKCH CASP7 HTR4 ADCY1 P2RY6 HSD17B3 ATP1A1 TK2 CSNK1G2 LRRK2 NOD2 NPR1 C3AR1 SELP CDK6 CYP26B1 SLC5A4 TRPV3 METAP2 PTK2B PIK3CG HCRTR2 BCL2L1 MDM4 ANPEP MAPK10 PAK2 BAD CACNA2D1 SSTR2 ACE2 LTB4R CREBBP KCNMA1 IGFBP6 NEU2 MAP2K4 RAF1 MAG PER2 PNPO CSNK2A2 SLC22A2 GGH ENGASE MMP7 HGFAC NOS3 CHIA PRKD1 CDA MMP26 IL6 SLC6A9 IMPDH2 ESRRB SI PREP ATP12A TGM2 CLK4 TNNI3K PRKAB1 P4HTM KMO PLA2G2C GCGR DRD3 AHCY EIF2AK3 NLRP3 PRKCZ MME HSD11B2 CTSH DPP9 C5AR1 KLK3 EPHA4 TREH P4HA1 NFKB1 RET NEK1 HTR7 IARS1 IGF1R ADORA1 AGPAT2 MAP3K19 TDP1 KEAP1 GLB1 TNKS2 TLR4 AXL CCKAR PCSK6 PDE5A PRKDC ESRRA P2RY12 KIT GIPR SLC22A3 DHODH GSTA2 ODC1 PPM1B MAPKAPK2 PIP4K2C STK17B GCK ATR DRD5 NTRK3 CAPN2 VCP SF3B3 GAPDH ALOX5 ADRB2 GRK2 NOTCH1 EGLN2 PRKCQ ASIC3 NGFR GPR84 CAPN1 HSD17B1 CYP2A6 TP53 F3 EPHA2 TACR1 PI4KB PDGFRB SLC6A2 MKNK1 PRKCA GRIA1 KLK1 IGFBP5 CDC25C PRMT1 WDR5 CHEK2 KYNU KCNQ1 HK2 SMARCA4 CTRB1 HCAR2 SORT1 DNPEP LAP3 CHRM3 PANK3 CD22 SMO GRK4 DUT HSD11B1 CA5B DNMT1 HTR5A BRAF DUSP1 GRIA2 CDC7 HSP90AA1 STAT6 YWHAG MAPK11 CSNK1G1 FAAH ADRB3 SLC5A1 AGTR1 DLG4 SELE PDE4A MPI GLO1 HIF1A MT-ND4 AURKC NRP1 FOLR1 FPGS PTGS2 SLC5A2 TTK PLK4 NR1H2 KCNH2 UTS2R GPBAR1 ADORA2B PDF MLNR NEU3 CTNNB1 EPHB4 RAC1 KLK7 MCHR1 PTPN6 CA5A EIF2AK1 HTR2A IDO1 HTR2B HCK PIK3R1 GABBR1 PRMT8 NAAA ALOX12 ALB RORA EP300 FARS2 SLC22A12 PRF1 PARP10 HDAC2 UNG FKBP5 CISD1 ADRA1B ESR2 CTSV CHEK1 NTRK1 CASP6 PRKD3 PDE1C MPO HDAC7 G6PD PTPRB ERBB2 FKBP1B FUCA1 S1PR1 ABCC8 PHLPP2 SLC9A2 NR1H4 AGL HK1 HDAC8 JUN PTPRA CASP3 TOP2A ADAM9 NR1I3 AMY1A COMT PTP4A3 RPA1 SREBF2 GRM2 PTGFR OXTR GRIK3 ACE LANCL2 IDE TRPV4 ELAVL1 EIF4H RARG CHRNA1 ADORA2A FLT4 LIPA FPR1 RNPEP CLK1 KDM2A ADK PDGFRA MAP2 HTR1B SORD MAOB ALOX5AP PARP15 SLC16A1 PAOX ALPG HSPA5 NR5A1 CTSL ALDH1A1 KIF11 GRIN1 MAP4K4 LGMN JAK2 MAPK9 AMDHD2 PTPRC CPB1 GFPT1 SLC6A11 SYK OGFRL1 SLC22A6 EDNRA MGMT PARP14 INSR MTNR1A CXCR2 CYP24A1 NISCH CTSG PTGS1 FLT3 MGAM CASP1 CHRM2 FUT4 GYS1 ADCYAP1R1 GRM3 PTK6 SERPINE1 GRIA4 RORC OXER1 AADAT KCNN4 PPP3CA CSNK1D PPARA PTK2 SPHK1 F13A1 HARS1 PRKCD GSR SOAT2 PCNA KDR CAD PDCD4 CMA1 CCR5 ADSS2 CALCA
Column: DataSheet1.csv--gene_name

Genes (882): SLC5A7 NELFCD PPIF COQ8A TGFB1I1 BTNL8 CD14 ADCY7 BCL2L1 MYL9 SLC22A4 PF4 RBBP6 PRKCH HBQ1 TXLNG CRIP2 MYOM2 GPR183 EDN1 MYLIP ACAP1 AGPAT4 CFHR1 TTC27 NPIPA2 MFAP3L MARCKS DPP3 BLNK TRIM9 SLCO4A1 SYP SMCO4 UBXN7 MLH3 SBNO2 WBP2 PIEZO1 NFATC4 ADIPOR1 PGGHG ACTN1 URGCP FCAR RBBP5 RBM14 CLK2 SRSF7 NPIPA3 HSFX1 ABCC3 NKX2-5 TIMP1 ZNF83 HSF2 NOL4 PSMD11 PLPP2 CHD9 TLN1 THBS4 TCERG1 RHOBTB1 WASF3 ZBTB20 GZMA FCGR3B SUZ12 GPR171 SDC4 RGL3 DHX9 BASP1 TMEM140 CD1C PIBF1 HS3ST1 KLHL25 ARHGAP6 EPB42 TRPM6 AMFR PDLIM1 THSD1 CYP27A1 SMOX MBNL3 ASPSCR1 ORM1 TPSD1 ADGRE2 IL1B EGF CXCL3 CYP1B1 NR1D2 FOSL1 METTL17 TMEM168 LAS1L PCSK6 TNFAIP6 CLDN15 S100A11 TSLIG3A GP1BB RIC8B SPP1 DYNLL1 SGK3 C2CD5 HBD LYL1 NPIPA7 HMBOX1 CRMP1 KLRK1 LIF MNDA TRIM46 KLRC2 ILKAP POLA1 IFNAR2 ACSBG1 DNAJC10 ACSL1 G0S2 EXO1 MFHAS1 PGLYRP1 RASGRP2 NLRP2 ASIP RBM19 ING3 PCYOX1 SCIN MED1 AMY1C PCTP VNN2 PVALB PTGS1 FPR1 ALPL P2RX7 KLC2 CHSY1 GSAP GAS2L1 NKTR CD40LG GATA3 C3AR1 GRB14 KIR2DL1 CYP1A1 THOC1 RFX2 CHMP6 C8orf44-SGK3 PDGFC PLK2 TNS1 CRY1 QTRT1 MPHOSPH9 CRBN SOD2 TAF1C ZNF551 HOXC13 ALOX12 F3 THUMPD1 PWP2 GMPR HOPX ADAMTS6 NGLY1 LGMN ID3 TNFSF4 CD58 ZFR2 FTCD TRIB2 EDC4 IL1R2 GZMB MME EGR1 RBM6 TMOD1 FOSB METTL8 EGR3 MAT1A KLHL3 IL10 SLC30A1 UGCG SLC25A37 DFFB PTGDS CRAT C11orf21 ATP9A KRT23 MAK CD93 FAM110B CTNNAL1 F13A1 CD247 TLR4 IER3 MGLL SATB1 CA4 ITGB5 KDM5D FCER1G CLU GNL2 KIR2DS3 PAMR1 ALG12 CA1 HBEGF MN1 REL DSE KLRC4-KLRK1 ATM SGSM3 DUSP6 KLRD1 MYBL1 EHD3 MRPL17 MIS18BP1 SCTR KCNJ15 IP6K2 MPL UBXN2B C5AR1 AQP9 XK NPIPA8 MICAL3 KLF4 SLTM PPWD1 U2SURP EDNRB PTGS2 TIMM50 ZFP30 ELAC2 KLRF1 OGT SIRPA PROS1 CHGA TRAF4 POGLUT1 ZBTB16 RPS6KB1 ZG16 AMY1B PHC2 HPSE LIMS1 MMP1 KNTC1 ANGPTL4 CCL4 ATP10D NAA15 IL6 PALB2 GOLGA8N EMP1 HGD ZNF652 ORM2 NUDT1 KLRC4 EPB41L3 PDCD5 MED17 PPBP FKBP11 FCGBP TIMM22 RRP15 SPARC SDC2 PPP1R15A IMPG2 RHBDF1 TSC22D1 EFHC1 TREM1 VILL YBX3 NIP7 LMTK1 NKG7 PTAFR GNG10 RAB40AL RASA3 GYPE XPNPEP2 GK SLC6A6 METTL16 FGF13 CYFIP2 TIMP2 ELF2 KIR2DS2 LRAT UTP18 DENND1B EYA4 AKR1C3 SAMD14 TTLL1 SEC24C ACSL4 PHACTR1 DZANK1 BCAT1 XAF1 MPHOSPH10 SLC33A1 MLIP GSTO1 PDZK1IP1 MGAM TUBB2A E2F2 SNRNP35 PAX1 NPIPA5 NCK2 PIN1 XCL1 MAP3K8 NME8 CTTN DYSF CXCR2 ZIC3 TARP NCR3 SLC12A6 ZMYND8 GSN FBXO21 MRPL4 QPCT SNRNP70 RINT1 CFAP20 CDK7 CORO1C KLHL11 RBM41 GPATCH1 TFB2M SCARF1 FGF9 SLA SAP30BP CACNA2D3 CRCT1 LILRA5 UVRAG ZCCHC24 BCL2A1 DHX35 MPHOSPH8 PDE4A GZMM PRSS53 DDX39A PPP4R3A MAFB SEMA6B DDX18 FOXH1 ATF3 HMGXB4 SMN2 LRP10 PDLIM7 DLG5 IL9 ARG1 CHST8 CDR2 IL6R MDM4 MMD MYCBP2 ELK3 SGK1 VWF BLVRB LY9 PTGES MBOAT7 DHX8 NAALADL1 PRSS23 PRKACG SLC6A8 KLF1 NFIL3 IL12A DOK3 ADGRG3 SPRY2 TPM2 NPIPB6 TSGA10 SCGN IL1RN SERPINF1 S100P TRABD CDA CEP131 ITGB3 CLSTN2 CXCL2 C8B CLDND1 ATAD2 ANPEP CXCR1 ALAS2 KLRC3 CABP5 COL6A3 AKIRIN1 CXCL1 RSRP1 C2CD2L LIMK2 SLC13A2 RRS1 FFAR2 IL7R IL13RA2 EFS AGAP1 RTN2 FPR2 UQCC1 CERS4 TOR4A SEC31B PTCD3 ZNF84 TMPRSS11E ZNF227 MS4A1 CLEC3B MPP1 TMPO CEBPZ SETD6 GLRX5 R3HDM4 IRF2 NCK1 RFC4 THBS1 RASSF1 IL12RB2 GAB2 MAP3K1 FAN1 ABLIM3 PLEKHA1 RORA ADCY6 TSFM NPRL2 BTBD18 CP PRODH TSPAN5 CAPRIN2 MVD CXCL8 PLA2G12A S100A12 ARPC5L CELF2 CD160 FOCAD DLX5 PIK3C2B RUFY1 BAX PDAP1 FHL2 REPS2 APOBEC3A RPF1 CASP5 MAP2 ZBED1 TNNT1 ZNF430 CCR1 LTBP3 XCL2 S1PR5 TGM2 DDX47 GADD45G ZNF185 HSFX2 CNGA1 VAMP1 AHSP SUGP2 VNN1 RASSF4 LY96 DNASE1L2 DDX3Y COLQ A4GALT ITGB1BP2 USP9Y GK3 CA2 GZMH HEY1 FBXL4 CACNA2D2 MED6 TXK SMYD5 GOLGA8A TNFRSF1B CTSW SLC38A1 INPP5B SLC39A1 MANSC1 ATXN2L PACSIN2 ST6GALNAC2 NDUFAF3 GOLGA8B UBXN6 SCAF4 MIA PLEKHF1 SRSF10 DDX1 NGDN RAI2 KIR2DS5 SYNE1 EZH2 CHST15 KRR1 CTSL ITGA2B RRAGD MYL4 CCRL2 GPX1 KLRB1 ADORA2B ANKZF1 FOXC2 FECH CD320 CD86 OLR1 MEIS1 PIK3CA RAB1B MAP3K7CL KLF6 ENO3 REPS1 EBLN2 TMEM51 CDCP1 ISLR LCN2 IFI44L PAX5 TRAF3IP3 SPG11 GLUL THBD PCNT WIPF1 ZNF571 ABT1 CCL2 GFI1 HCAR3 CYP4F3 ENC1 KIR2DS4 CCNL2 TRMT11 NRGN GDAP1 CLEC5A GNG11 SLC5A6 CLDN5 PRPF38B SLC19A1 GPRC5A RNF144A STEAP4 GYPA IGF2BP2 ACR HOMER2 PF4V1 SYN1 SLC6A11 MARK2 RUFY3 RFC1 RIT2 TAX1BP3 PHLDA2 TMEM158 MMP25 TLR2 APBB1IP PLSCR1 MMP9 LAMB3 RNF170 NDN CCL7 GPX3 IFNAR1 GPRASP1 SLC24A3 CLEC7A CYP20A1 MC3R ABHD8 DMTN RNF24 ANXA3 KIR3DS1 ZFP36 TOP3B CDK5RAP1 WIPI1 CD151 MSANTD2 CIDEA CCT2 SPO11 KIF20B FSTL1 NUP88 SLC4A1 FTH1 PICALM SPON2 SAYSD1 METTL3 SERPINB2 SNCA RLIG1 IL1R1 CTSV DOCK4 DCSTAMP GSDMB TTC38 PAN2 CD72 VPS37C GNA15 PDE11A PLEK2 COXFA4L2 TMCC2 LIMS3 GNLY PRR11 KRI1 CLK4 FIRRM KLRC1 HAS1 HP1BP3 RBM34 NRAP FCGR1A CAPN3 AP1G2 FBXW7 BEX3 INSRR ADM TPD52L2 TGFBR3 FUBP1 STXBP2 SRC ABCD3 HBG2 ZCWPW1 VPS52 TEKT2 MATK ZNF184 PLPPR3 TRIB1 GPALPP1 CDK10 TMEM45A GZMK BDKRB2 SLPI PRKAR2B TAL1 AMY1A ZNF428 MTRF1 BMS1 CFAP45 ORC2 E4F1 CXCL5 MEGF8 JCHAIN CH25H PRF1 SUPV3L1 AMY2B SLC15A3 KRT1 EED DUT GTPBP8 DKC1 SAMSN1 HBG1 LILRA4 AMMECR1 VIL1 FCGR2A POP5 DENND2D CTDSPL PI3 POLI PDE2A TNFRSF17 CELF1 RBM10 SLC10A1 SIT1 MRPL35 PAK1IP1 KIFAP3 ZBTB11 ZNF91 PILRB LUC7L RIOK2 TMEM259 YIPF3 FLT3 PSG2 ADH1C SETD4 MSH5 TUBB1 HLTF MTERF1 SLC7A11 TLR8 RAB4B SPRED2 GIPR NPIPA1 ZNF787 CLIC3 NINJ1 NID2 CHI3L1 RPL39L PRKCZ AMY2A AICDA CD7 ACYP1 CRY2 NT5M IL18RAP GNAZ DNAJC2 TIPRL ADGRG1 NAMPT RNF19B CD9 YES1 EREG SELENBP1 NSUN5 AKAP13 IL36R ANXA6 RRP9 NFE2 EGR2 TUBA8 SSTR1 URB2 ATP6V0D1 TPM1 MYBPH NUCKS1 MSRB1 SNX7 APOLD1 RXRA DHX38 FOLR1 PRP4K LRRC20 TNFRSF10C RNF19A KDM2A MMRN1 LIMS4 FUT8 HBE1 FANCF PGRMC1 SETD5 PLAUR ZAP70 ALOX5AP PPIP5K1 DDX56 PHLDA1 DUSP8 RAP1A LUC7L3 RDH8 NOL11 ZNF12 NME3 WDR48 P2RX1 SMN1 BPGM KIF5B PPCDC ZNF711
Column: DataSheet2.csv--Unnamed_0

Genes (279): SAFB2 CD53 AMMECR1 CD58 ACSL1 CHST11 PTGS2 PARP8 ZBTB35 COQ8A HCAR3 TRIB1 LLGL2 ZNF84 SMARCC2 BTAF1 RRAGD CLEC7A ZNF91 C5AR1 NLRP1 TRIM39-RPP21 DLG5 NINJ1 PUM3 SLC19A1 ZNF430 RASGRP2 SCAF4 EGR3 PLXDC1 ZYX BRD3 SIRPA PRKAR1A PGK1 ZAP70 GK SOCS3 MARCKS FNBP4 DHX38 AGAP9 GSTO1 ANXA3 WSB2 SOD2 TMEM259 ITPR3 KMT2A MMP25 NUCKS1 DDX56 IL7R ACIN1 CDA EDC4 ADGRE2 SUGP2 NONO GNG5 SON RNF19B TRMT11 ASAH1 PHLDA2 FBXW7 SUZ12 ELAC2 APH1B MCM3AP NOP56 HLX ALPL THOC1 PAXBP1 GNAQ CD14 SEC62 NUMB NUP107 IL1RN PRPF31 CLDND1 PCBP1 MBOAT7 TIMP2 HELZ CYP4F3 GOSR1 FOSL1 ZC3H11A SUPV3L1 GOLGA8B PLAUR PTAFR PI3 MED1 SRPRB GIGYF2 CCND2 CHD8 RBM5 LSG1 DHX30 GABARAP DNAJC8 SNRNP70 TRAM2 MRPL17 PDLIM7 ZBTB20 PCGF3 DDX39A FCAR SIGIRR TLR2 SNRNP200 NT5C2 PRKAR2A DIDO1 TOP3B DDX18 NFATC2IP ENGASE SF3A3 RASSF2 CORO1C FPR1 BASP1 ERCC3 LAMP2 JADE1 NKTR SATB1 ABCF1 CD247 LIMK2 KRI1 PTCD3 VAMP7 HARS2 UBE2I AUP1 ZNF24 ACAD8 CXCL1 BCL2L2-PABPN1 EIF2B5 MBD2 CXCR1 KDM2A MATK CD93 EVI2B ALDOA SLC12A6 SETD5 SNRNP35 NUP214 PRPF38B MMP9 REPS1 TTC38 SCARF1 KDM1A SLPI TNPO3 IQCB1 PUM1 UBXN7 S100P GOLGA8A CELF1 CSE1L SLC11A1 PCNT NELFCD SEC24C CHTOP CELF2 TAF9B ZFP36 SAPCD1 RAP1A UBE4A AIP FPR2 PPP1R12A NRG1 LMTK1 PLCG1 PABPN1 PTGDS NUP85 CTBS TRIT1 ITM2B BCL2A1 SPON2 NPTN FKBP11 CTNNA1 KCNJ15 IL1R2 TRIM39 PRPF8 ACSL4 ZBTB16 APOBEC3A TMF1 CHSY1 AQP9 TIMM44 CLK2 NOP10 METTL17 GLUL TLR4 GZMM BMS1 ZNF195 AGAP4 ZMIZ1 FFAR2 PLEKHA1 IFNGR2 IL10RB NMT1 PRPF3 PLSCR1 BSDC1 PMPCA CDK5RAP1 QPCT BCL2L2 GNB1 TNFRSF1B RPP21 SAT1 S100A11 CAPNS1 GATA3 TXK LRP10 LRPPRC ATP6V0D1 DKC1 PPWD1 PPP1R15A EWSR1 E4F1 ATXN7 TPR AGAP5 RBM25 DENND5A SLC20A1 ACTR5 ASPH DONSON NR2C1 PICALM FCER1G TREM1 SDCBP SLC22A4 ADGRG3 FN3KRP LUC7L ENO1 ZNF665 CSF2RA SNAP23 SLC4A1AP AP5M1 SLC15A3 BLCAP PHC2
Column: DataSheet3.csv--gene

Paper: PMC13541491
